Paper: PMC12131863
Source: Rummagene, which extracts columns of genes from supplementary tables. Genes are given as human symbols even where the study used another organism, and not in the table's order.

Column: Table2.xlsx-Sheet1-Unnamed_2
Genes (136): ACSL6 ADPRHL1 AKT2 ALDH1L2 ARHGAP27 ARHGDIA BACE2 BCAT1 BCL11A BCL2L1 BIN3 CASP3 CBFA2T3 CCDC47 CELF2 CFLAR CLCN5 CNBP COL24A1 CPM CRISPLD2 CSF1 DBNL DGAT1 DICER1 DNTTIP2 DYRK2 EEIG2 ELK4 ELN EPB41 EPB41L5 EPCIP ETV3 EXOC5 FAM110B FAXC FBXO28 FBXO45 FICD FKTN FOSB FOXJ3 FRMD4B FRS2 GABRA2 GATA6 GDNF GLTP GMFB GNL1 GTF2A1 HDAC9 HIP1 HMGB1 HOMER2 HOXB8 HP1BP3 HPSE HSPA4L ICOS IGF1 IKBKB ITPRIPL2 IYD KATNBL1 KLHL15 KRT5 LCORL LHFPL2 LIFR LIN28B LRRC8A LSM14A MLEC MRRF MTMR3 NAP1L1 NDUFC2-KCTD14 NFATC2 NOL4L NRP2 NUS1 OPA3 OPRD1 PALD1 PALLD PBX1 PDE6D PDGFB PKM PLAGL2 PLEKHA8 PLPP3 POLR2D POM121C PPP1R12B PPP1R15B PRKCB PROSER1 PROSER3 PSMB2 PTPA RAB21 RAB30 RALGPS2 RANBP2 RASGRP1 RASSF7 RUNX1 SAP18 SCN11A SENP1 SF1 SFMBT1 SFT2D3 SLC11A1 SND1 SNRPD1 SPRYD4 STK40 STOX2 SYT9 TLE1 TMBIM4 TNRC6B TRPM3 TSPAN18 TTL USH1G USP15 USP31 WDR37 YY1 ZIC4 ZNF398
